Paper: PMC9255635
Source: Rummagene, which extracts columns of genes from supplementary tables. Genes are given as human symbols even where the study used another organism, and not in the table's order.

Column: Table3.DOC-0-MMP9
Caption: Click here for additional data file
Genes (9): BARX2, DSC2, LCE3D, MMP12, PTHLH, SBSN, SPRR1B, SPRR2E, TGM1

Column: Table3.DOC-0-SERPINB2
Caption: Click here for additional data file
Genes (9): DSG3, FGFBP1, GJB2, KRT16, LGALS7, PI3, SPP1, SPRR2A, SPRR2G

Column: Table3.DOC-0-KRT6B
Caption: Click here for additional data file
Genes (9): CALML5, CCL19, DSP, KRT1, KRT6C, LAMC2, PKP1, TNNT1, UBD

Column: Table3.DOC-0-DSC3
Caption: Click here for additional data file
Genes (7): DHRS2, KRT4, MMP1, MMP13, SERPINB13, SERPINB3, SNCG
